Source: Rummagene, which extracts columns of genes from supplementary tables. Genes are given as human symbols even where the study used another organism, and not in the table's order.

Genes (20): ADORA3, AKR1B10, AKT1, CA13, CAMK2B, CCNB2, CYP1B1, GCGR, HSD17B2, MAPT, MMP12, MMP13, MMP9, NEK6, PTGES, PTPRF, SERPINA6, SHBG, TOP2A, XDH
Column: 12672_2025_Article_2563.nxml-Table_3-Gene_symbol

Genes (19): ABCB1, ABCG2, ACHE, AKR1C1, AKR1C4, ALOX5, AR, BCHE, CA2, CA4, CDK6, CHRM2, ESR1, FABP5, HSD11B1, NOS2, PDE4D, PFKFB3, SLC6A4
Column: 12672_2025_Article_2563.nxml-Table_3-Gene_symbol_1

Paper: PMC12069211
